Gene lists read by software from the paper's tables and supplementary files (Rummagene). Names were converted to human gene symbols, whatever the organism studied; row order is not kept.

Genes (19): ALKBH8, ARMC2, BST1, CHRM3, HMGXB4, HOXB1, HOXB3, IMMP1L, KIF1B, KTN1, MYO1B, NAA30, NCKAP1, P4HA2, SKAP1, TRAPPC8, TSNAXIP1, WNT3A, ZNF652
Column: main.nxml-Table_4-Genes

Paper: PMC11067773
